Gene lists read by software from the paper's tables and supplementary files (Rummagene). Names were converted to human gene symbols, whatever the organism studied; row order is not kept.

Genes (9): EXO1, KMT2D, MBD4, MLH1, MSH3, MSH6, PMS1, PMS2, RFC1
Column: 13073_2024_1401_MOESM2_ESM.xlsx-B_-_WRN_KO_-_DepMap_muts-Hugo_Symbol

Genes (10): EXO1, KMT2D, MBD4, MLH1, MSH2, MSH3, MSH5, MSH6, PMS1, RFC1
Column: 13073_2024_1401_MOESM2_ESM.xlsx-D_-_WRN_inhibitor_-_DepMap_muts-Hugo_Symbol

Genes (532): AARS1, ABCF1, ABCF2, ABI1, ABR, ACLY, ACP1, ACTBL2, ACTL6A, ACTN1, ACTN4, ACTR2, AFAP1, AFDN, AGFG1, AHCY, AHNAK, AKAP12, ALDOA, ALYREF, AMOT, AMOTL2, ANXA1, ANXA11, ANXA2, ANXA6, AP1S2, AP2A1, AP2A2, AP2B1, API5, ARAP1, ARCN1, ARF6, ARFGAP1, ARHGAP21, ARHGEF17, ARHGEF2, ARHGEF7, ARPC1B, ARPC4, ASH2L, ATP5F1A, ATP6V1B2, ATXN2L, BAG2, BAG3, BAIAP2, BASP1, BCR, BRD2, BTF3, CACYBP, CAD, CALD1, CAP1, CAPRIN1, CAPZA1, CAPZA2, CAV1, CBX5, CCDC124, CCDC50, CCDC88A, CCDC93, CCT4, CCT7, CCT8, CD2AP, CD44, CDC42, CDC42EP1, CDC5L, CDH2, CDK2, CENPV, CEP131, CHD4, CHMP4B, CHUK, CKAP4, CKAP5, CLASP2, CLINT1, CLTA, CLTB, CLTC, CNN3, CNOT1, COBL, COPG1, CORO1B, CORO7, CPNE3, CRACD, CSNK2B, CSRP2, CSTF3, CTBP2, CTNNA2, CTNNAL1, CTTNBP2NL, CYFIP1, CYFIP2, DARS1, DDAH1, DDX1, DDX17, DDX21, DDX3X, DDX6, DEK, DHX36, DIP2B, DLG1, DNAAF5, DNM2, DNMT1, DOCK7, DPY30, DSG2, DSP, DST, DSTN, DTNA, DYNC1H1, DYNC1LI1, ECPAS, EDF1, EEF1B2, EEF1G, EFHD1, EIF2S2, EIF3A, EIF3B, EIF3D, EIF3E, EIF3I, EIF3M, EIF4A1, EIF4A3, EIF5A, EIF5B, ELP1, EML4, EPB41, EPB41L2, EPN2, EPPK1, EPRS1, EPS15L1, EPS8L2, ERBIN, ERC1, ESD, ESYT1, EXOC7, FARSA, FAU, FEN1, FKBP1A, FKBP4, FLII, FLNA, FLNB, FLNC, FNBP1, FRYL, FUBP1, FUBP3, FXR1, GAPVD1, GATAD2B, GCN1, GIT1, GLRX3, GNAI2, GNAI3, GNB2, GPI, GPS1, GPSM1, GTF2I, GTF3C1, H1-10, H1-2, H1-4, HAUS5, HAUS6, HEATR5B, HGS, HIP1, HIP1R, HNRNPA0, HNRNPD, HNRNPH1, HNRNPR, HNRNPU, HNRNPUL1, HNRNPUL2, HOMER1, HSPA4, HSPA8, IFIT5, IGF2BP1, IGF2BP3, IGF2R, IKBKG, ILF2, IMPDH2, IPO5, IQGAP1, ITSN1, ITSN2, JPT2, JUP, KANK2, KDM6A, KIF11, KIF2A, KIF5B, KLC1, KLC2, KMT2D, KTN1, LARP4, LASP1, LATS1, LDHB, LIMA1, LIMD1, LMNA, LMO7, LPP, LRCH1, LRCH2, LRCH3, LRRFIP2, LSM14A, MACF1, MAGED2, MAP4K4, MARK2, MATR3, MCM2, MCM3, MCM5, MCM7, MEF2D, MIB1, MICAL3, MICALL1, MMS19, MPDZ, MPP7, MPRIP, MRE11, MSH6, MTOR, MTPN, MYCBP2, MYH14, MYL6, MYO10, MYO18A, MYO1B, MYO1C, MYO6, MYOF, NARS1, NAT10, NCDN, NCKAP1, NCOA6, NDRG1, NECAP2, NECTIN2, NEDD4L, NEFL, NES, NF2, NHERF2, NIPBL, NONO, NOTCH1, NPM1, NSUN2, NUDC, NUMA1, NUP155, NUP214, NUP62, NUP93, OCLN, OCRL, OFD1, OGT, OLA1, OSBP, OSBPL11, OSBPL9, OTUB1, PA2G4, PACSIN2, PACSIN3, PAK4, PALLD, PALM2AKAP2, PALS1, PARD3, PARVA, PAWR, PAXIP1, PCBP1, PCBP2, PCM1, PCNT, PDAP1, PDLIM5, PEAK1, PEBP1, PFDN2, PHPT1, PI4KA, PIBF1, PICALM, PITPNB, PKN1, PLCB3, PLEC, PLEKHG3, PLS3, POLR2A, PPA1, PPFIA1, PPFIBP1, PPIH, PPP1CC, PPP1R12A, PPP1R12C, PPP1R9A, PPP1R9B, PPP2R5D, PRDX6, PRKCI, PRMT3, PRPF40A, PRRC2C, PSIP1, PSMA1, PSMA4, PSMC4, PSMD11, PSMD13, PSMD3, PSPC1, PTGES3, PTMA, PTPN13, PTPRF, RAB14, RAB35, RAB8A, RABL6, RAD21, RAI14, RAN, RANBP1, RANBP2, RANGAP1, RAP1A, RASSF7, RBBP5, RBM39, RELA, REPS1, RFC2, RFC3, RHOG, RNH1, ROCK1, ROCK2, RPA1, RPL10A, RPL14, RPL15, RPL17, RPL18, RPL30, RPL31, RPL34, RPL35, RPL36, RPL4, RPL6, RPLP2, RPS11, RPS13, RPS16, RPS19, RPS2, RPS20, RPS27, RPS6, RPS7, RPS8, RPS9, RRAS2, RRBP1, RRM1, RTCB, S100A10, SACK1H, SACS, SAFB, SART1, SBDS, SBF1, SCRIB, SCYL2, SEC13, SEC23B, SEC23IP, SEC24B, SEC24C, SEPTIN2, SEPTIN6, SERBP1, SET, SF1, SF3A3, SF3B3, SFPQ, SH3BP4, SH3GL1, SHKBP1, SIPA1, SIPA1L2, SKP1, SLC12A2, SLC1A3, SLC3A2, SMARCB1, SMC1A, SMC2, SMC3, SMC4, SMS, SNRNP200, SNRPC, SNTB1, SNX1, SNX2, SNX6, SPECC1, SPECC1L, SPTAN1, SPTBN1, SPTBN2, SRM, SRSF2, SRSF5, SRSF6, SRSF7, SRSF9, STAG2, STAT3, STAU1, STIP1, STUB1, STXBP4, SUB1, SVIL, SYNCRIP, SYNRG, TAGLN2, TAOK1, TARS1, TBCB, TBK1, TCERG1, TELO2, TJP2, TLN1, TMOD3, TOP1, TOP2A, TP53, TP53BP2, TPM1, TPM4, TPR, TRAFD1, TRIM25, TRIO, TRIOBP, TRIP12, TRIP13, TSG101, TSLIG3B, TUBA1C, TUBB, TUBB4B, TUBGCP2, TUBGCP6, UBE2K, UNC45A, USO1, USP7, USP9X, UTRN, VAMP3, VCL, VCP, VIM, VPS29, VTA1, WASF2, WASHC5, WDR5, WIPF2, XRCC5, XRCC6, YARS1, YWHAH, YWHAQ, YWHAZ, ZBTB10, ZC3H15, ZNF326, ZW10, ZYX
Column: 13073_2024_1401_MOESM4_ESM.xlsx-A-ChIPMS_detected_proteins-gene; 13073_2024_1401_MOESM4_ESM.xlsx-D-Overlap_with_essentiality-ChIP_MS_gene

Paper: PMC11583415
